Paper: PMC8261271
Gene lists read by software from the paper's tables and supplementary files (Rummagene). Names were converted to human gene symbols, whatever the organism studied; row order is not kept.

Column: gi-21019.nxml--Hub_gene
Caption: of the kinases act on single substrates. The results from KEA2 are summarized in **Table 4**  Kinases acting on the TFs regulating the hub genesHIPK2MAPK1MAPK14GSK3ACSNK2A1MAPK8GSK3BEPHA3DYRK2IRAK1PRKACBCDK5PLK3CDK9VRK1FGFR4MAPKAPK5MAPK11MSK1FGFR3
Genes (12): ADIPOQ, CDH1, CDH5, CXCL8, FGF2, GAPDH, IL6, MYC, PPARG, PTGS2, TEK, VWF

Column: gi-21019.nxml--Transcription_factor
Genes (15): AR, EGR1, HNF4A, MITF, MYC, NANOG, POU5F1, PPARG, RUNX1, SOX2, SPI1, STAT3, SUZ12, TP53, TP63

Column: gi-21019.nxml--Kinase_name
Genes (20): CDK5, CDK9, CSNK2A1, DYRK2, EPHA3, FGFR3, FGFR4, GSK3A, GSK3B, HIPK2, IRAK1, MAPK1, MAPK11, MAPK14, MAPK8, MAPKAPK5, PLK3, PRKACB, RPS6KA5, VRK1
